Gene lists read by software from the paper's tables and supplementary files (Rummagene). Names were converted to human gene symbols, whatever the organism studied; row order is not kept.

Genes (17): ACACA IL6 SLC27A1 COL3A1 CD36 FASN GAPDH PPARG TGFB1 IL18 CCL2 SCD SREBF1 COL1A1 CCN2 TIMP1 TRIM26
Column: 41467_2023_42040_MOESM4_ESM.xls-Supplementary_table_2-Supplementary_table_2_The_primer_sequences_for_the_targeted_genes_used_in_this_study
Caption: Source data

Paper: PMC10567751
